Gene lists read by software from the paper's tables and supplementary files (Rummagene). Names were converted to human gene symbols, whatever the organism studied; row order is not kept.

Genes (20): TXNRD2, SIRT1, ACOX1, TFAM, ACSL1, ACSL5, PRDX3, ACAA1, POLG, HADHA, PPARA, PRDX5, CPT1A, GAPDH, SSBP1, FABP1, SIRT3, SOD2, ACTB, NRF1
Column: antioxidants-11-00666.nxml--Gene
Caption: The expression levels of hepatic PGC1α (p = 0.025, **Table 6**)  Effects of dietary polydatin supplementation on the expression of genes related to energy metabolism and mitochondrial function in the liver of normal birth weight and intrauterine growth retarded weanling pigletsBWSIRT1SIRT3PGC1αNRF1NRF2ERRαTFAMPOLGSSBP1PPARαCPT1αFABP1ACAA1ACOX1ACSL1ACSL5HADHAMn-SODPRDX3PRDX5TXNRD2

Genes (16): FABP1, SIRT1, PRDX5, SIRT3, NRF1, ACAA1, ACOX1, PRDX3, HADHA, POLG, SSBP1, TXNRD2, SOD2, ACSL1, TFAM, ACSL5
Column: antioxidants-11-00666.nxml--Items

Paper: PMC9028342
